Gene lists read by software from the paper's tables and supplementary files (Rummagene). Names were converted to human gene symbols, whatever the organism studied; row order is not kept.

Genes (1832): A1BG A2M A4GALT AASS ABCB10 ABCB6 ABCB9 ABCC9 ABHD2 ABI3BP ABLIM2 ABRA ACAN ACHE ACKR3 ACOT11 ACTA1 ACTA2 ACTB ACTC1 ACTG1 ACTG2 ACTN1 ACTN2 ACTN4 ADAM19 ADAM20 ADAM33 ADAMTS1 ADAMTS10 ADAMTS12 ADAMTS15 ADAMTS4 ADAMTS5 ADAMTS7 ADAMTS8 ADAMTS9 ADAMTSL1 ADAMTSL3 ADAMTSL5 ADARB1 ADAT3 ADCY2 ADCY3 ADCY5 ADCY6 ADGRA2 ADGRB2 ADGRB3 ADGRL3 ADH1B ADH5 ADIRF ADRA1B ADRA1D ADRA2B ADRA2C ADSL ADSS1 AEBP1 AEBP2 AFAP1 AFAP1L2 AGT AGTR1 AHDC1 AHNAK AIF1L AIRE AJM1 AK4 AKAP1 AKAP12 AKAP6 AKR7A2 AKT3 ALDH1A2 ALDH1B1 ALDH1L1 ALDOA ALKAL1 ALKBH5 ALKBH7 ALPK3 AMIGO2 AMPH ANAPC11 ANGPT1 ANGPT2 ANGPTL1 ANK1 ANK2 ANKH ANKRD13B ANKRD33B ANKRD37 ANKRD39 ANKS1B ANO1 ANO6 ANTXR1 ANXA6 AOC3 AOPEP AP2S1 AP3S1 APBB1 APBB2 APOLD1 AR ARF3 ARF5 ARHGAP1 ARHGAP10 ARHGAP17 ARHGAP42 ARHGAP6 ARHGDIG ARHGEF10L ARHGEF12 ARHGEF17 ARHGEF25 ARHGEF7 ARHGEF9 ARID5A ARL10 ARL3 ARLN ARPC1A ARTN ARVCF ASAH2 ASAP2 ASB2 ASIC2 ASNS ASPN ASXL3 ATF3 ATL2 ATL3 ATP10A ATP1A2 ATP1B2 ATP2A2 ATP2B4 ATP5F1B ATP5F1E ATP5MC1 ATP5MC3 ATP5MF ATP5MJ ATP5MK ATP5PF ATP5PO ATP6V1G2 ATP6V1G3 ATP8A2 ATP8B1 ATP8B2 ATP9A ATPAF1 ATRAID ATRNL1 AUTS2 AVPR1A AXL B3GALNT2 B3GALT5 B3GNT9 B4GALNT1 B4GAT1 BACE2 BACH2 BAG2 BAG3 BAHCC1 BAIAP2L2 BARD1 BATF3 BBS1 BBX BCAM BCAP29 BCAR1 BCAS3 BCHE BCL2 BCL6 BCORL1 BEAN1 BEX3 BGN BHLHE40 BHMT2 BLID BLOC1S6 BMERB1 BMPR1A BMPR1B BNC2 BRINP3 BRME1 BRSK1 BRSK2 BSCL2 BTC BTF3 C11orf96 C12orf57 C12orf75 C14orf180 C19orf53 C1QTNF1 C1QTNF2 C1QTNF5 C1QTNF7 C1R C1S C1orf198 C22orf39 C2CD2 C3orf70 C4orf54 C5orf24 C5orf46 C8orf34 C8orf82 C8orf88 C9orf40 CA9 CAB39L CABP1 CABYR CACNA1C CACNA1H CACNA1S CACNA2D1 CACNA2D3 CACNB2 CALD1 CALHM2 CALM1 CALM2 CALM3 CALU CAMK1 CAMK2A CAMK2G CAMK2N1 CAMK2N2 CAMTA1 CAND2 CAP2 CARMIL1 CASQ2 CAV1 CAV2 CAVIN1 CAVIN3 CBFA2T3 CBL CBX6 CBX7 CC2D2A CC2D2B CCDC107 CCDC136 CCDC158 CCDC184 CCDC197 CCDC3 CCDC6 CCDC85B CCL26 CCN2 CCN5 CCND2 CCR10 CCT8 CD151 CD200 CD248 CD81 CD99 CDC14B CDC37L1 CDH13 CDH19 CDH2 CDH6 CDHR3 CDK15 CDK18 CDK5 CDS2 CEND1 CENPV CEP126 CFAP298 CFL1 CFL2 CHCHD10 CHCHD2 CHD4 CHD5 CHN1 CHRD CHRDL2 CHST3 CHST8 CHURC1 CHURC1-FNTB CIB4 CITED4 CKB CKMT2 CLASP2 CLCC1 CLDND2 CLEC11A CLIC1 CLIC4 CLIP2 CLMN CLTCL1 CLU CMTM5 CNN1 CNN3 CNNM2 CNTF CNTLN CNTN4 CNTNAP1 COL12A1 COL14A1 COL15A1 COL18A1 COL1A1 COL1A2 COL21A1 COL27A1 COL3A1 COL4A1 COL4A2 COL4A5 COL4A6 COL5A1 COL5A2 COL5A3 COL6A1 COL6A2 COL7A1 COL8A2 COL9A1 COLEC11 COLGALT2 COMMD6 COMMD7 COMMD8 COPS9 CORO1C CORO6 COX14 COX4I2 COX5B COX6A1 COX6A2 COX6B1 COX7A1 COX7A2 COX7B COX7C COX8A COXFA4 COXFA4L2 CPE CPED1 CPS1 CPXM2 CREB3L2 CRIM1 CRIP1 CRIP2 CRISPLD1 CRISPLD2 CRTAP CRTC3 CRY1 CRYAB CSDC2 CSMD1 CSNK1E CSPG4 CSRP1 CSRP2 CST3 CTDSPL CTNNA3 CTNNAL1 CTPS1 CTSF CTTNBP2 CYB5R3 CYP21A2 CYP2U1 CYP51A1 CYSLTR2 CYTH3 DAAM1 DAAM2 DAB2IP DACT1 DACT3 DAPK3 DBN1 DBNDD2 DCLK2 DCTN3 DCUN1D4 DDR2 DDX17 DDX47 DEFB121 DEFB124 DENND2A DENND2B DENND5B DEPP1 DES DGCR6 DGKB DGKG DGKH DGKI DIAPH2 DIP2C DIXDC1 DKK3 DLG2 DLG5 DLGAP4 DMD DMPK DMWD DNAJB4 DNAJB5 DNPH1 DOCK3 DOK6 DORIP1 DPF3 DPY19L2 DPYSL3 DPYSL5 DSEL DST DSTN DTNA DTX3 DUSP1 DUSP15 DUSP19 DUSP26 DYNC1I1 DYNLL1 DYNLT3 DYRK2 DZIP1 EBF1 EBF2 EBF4 ECE1 ECEL1 ECHDC2 ECM1 ECM2 ECRG4 EDIL3 EDNRA EDNRB EEF1A1 EEF1G EEF2 EEPD1 EFEMP2 EFHD1 EFS EGFL6 EGFLAM EGR1 EGR3 EHBP1L1 EHD2 EHD3 EID2B EIF1 EIF5A EIF6 ELAVL3 ELL2 ELN ELOB ELOVL4 EMD EMILIN1 ENAH ENDOD1 ENO2 ENOX1 ENPP1 ENTPD1 EOGT EPHA3 EPHB6 EPM2A EPS8 ERBB4 ERFE ERG ERH ERRFI1 ESAM ESYT1 ESYT2 EVA1B EVC EVC2 EXOSC5 EXT1 F10 FADS1 FADS3 FAM133A FAM13C FAM151A FAM162B FAM163B FAM180A FAM181B FAM20C FAM32A FAT1 FAT3 FAU FBLIM1 FBLN5 FBLN7 FBN1 FBXL2 FBXL22 FBXL3 FBXL7 FBXO17 FBXO31 FBXO32 FER FERMT2 FEZ1 FGF1 FGF14 FGF2 FGFR1 FHL1 FHL2 FHL3 FHL5 FIGN FILIP1 FILIP1L FKBP10 FKBP11 FKBP4 FKBP7 FLNA FLNC FLT3LG FMC1 FMO2 FMOD FN1 FNDC1 FNDC5 FOS FOXC1 FOXC2 FOXE3 FOXL1 FOXS1 FREM1 FRK FRMD4A FRMD7 FRY FRZB FST FSTL1 FSTL3 FXYD1 FXYD6 FZD3 GAB1 GABARAP GABARAPL2 GABBR1 GADD45B GADL1 GAL GALNT16 GALNT17 GAMT GAPDH GAREM1 GARNL3 GAS6 GATM GBE1 GBP2 GDF7 GEM GFRA1 GFRA3 GHR GINS2 GIPC3 GJA4 GJC1 GLI2 GLIPR1 GLP1R GLT8D2 GNAL GNAZ GNB3 GNG12 GNG8 GOLGA6L22 GOLGA8N GPC1 GPC6 GPM6B GPR161 GPR173 GPR176 GPR20 GPR21 GPR63 GPRASP1 GPRC5C GPRC6A GPSM1 GPX3 GPX8 GRAMD2B GREB1L GRIA2 GRIA3 GRID1 GRIK5 GRIN2A GRIN2C GRIP2 GRK5 GRP GRTP1 GSG1L GSG1L2 GSN GSTM2 GSTM3 GSTP1 GUCY1A1 GUCY1A2 GUCY1B1 GULP1 H1-2 H2AJ H2AZ1 H3-3B HABP4 HACD1 HAPLN2 HAPLN3 HCFC1R1 HCFC2 HDAC5 HDAC9 HDDC2 HECTD2 HEPH HES4 HES7 HEY2 HEYL HIF1A HIF3A HIGD1B HIGD2A HILPDA HIP1 HIRIP3 HMCN1 HMCN2 HMGB1 HNRNPU HOXA10 HOXA6 HOXA7 HOXB2 HOXB3 HOXB6 HOXB7 HOXB8 HP1BP3 HPSE2 HRC HRCT1 HRH2 HS6ST3 HSD17B10 HSDL2 HSPA2 HSPA4L HSPB1 HSPB2 HSPB6 HSPB7 HSPB8 HSPG2 HTR1B HTR1D HTR1F HTR2A HTR4 HTRA1 ID3 ID4 IDS IER5L IFI27L2 IFITM1 IFITM2 IFITM3 IFT80 IFT81 IGF1R IGFBP2 IGFBP4 IGFBP5 IGFBP6 IGFBP7 IGSF9B IL17B IL17D ILDR2 ILK IMMP2L INAFM1 INHBA INPP4B INPP5A INSR INTS5 IQCJ-SCHIP1 IRAG1 ISG15 ISM1 ISYNA1 ITGA1 ITGA10 ITGA11 ITGA3 ITGA5 ITGA7 ITGA8 ITGA9 ITGAV ITGB1 ITGB3 ITGB5 ITIH3 ITIH4 ITIH5 ITM2C ITPR1 JADE1 JAG1 JAK2 JAM3 JPH2 JUNB JUND KALRN KANK1 KANK2 KANTR KBTBD12 KCNA5 KCNAB1 KCNB1 KCNB2 KCNC4 KCNE4 KCNH2 KCNIP3 KCNJ3 KCNJ4 KCNJ8 KCNK17 KCNK3 KCNMA1 KCNMB1 KCNQ4 KCNQ5 KCNT1 KCNT2 KCTD15 KDELR2 KIAA1614 KIAA1755 KIF13A KIF5A KIFAP3 KIRREL1 KLF12 KLF9 KLHDC1 KLHDC8B KLHL13 KLHL21 KLHL23 KLHL26 KLHL30 KLHL42 KRT32 KRTCAP2 KYAT1 LAMA4 LAMA5 LAMB2 LAMC1 LAMC3 LARGE1 LAS1L LBH LBR LCMT2 LCN1 LDAF1 LDB3 LDHA LDLRAD3 LDLRAD4 LDOC1 LEPROT LGALS1 LGALS14 LGALS3BP LGALSL LGI2 LGI4 LGR4 LGR6 LHFPL6 LIMA1 LIMD2 LIMS2 LIN7A LIX1L LMCD1 LMNA LMOD1 LMOD3 LONRF1 LOXL1 LPP LRCH2 LRIG1 LRIG3 LRP10 LRRC32 LRRC4B LRRC8C LRRFIP2 LRRTM3 LSM11 LTBP1 LTBP2 LTBP3 LTBP4 LURAP1L LYNX1 LYRM9 LZTS1 LZTS2 MAGEB1 MAGEC3 MAGED2 MAGEH1 MAGI1 MAGI2 MAMLD1 MAOB MAP1A MAP1B MAP1LC3A MAP2 MAP3K20 MAP3K5 MAP3K7CL MAP4 MAP4K3 MAP7D3 MAPRE2 MARK1 MARVELD1 MASP1 MAT2A MATN3 MCAM MCRIP1 MEA1 MEDAG MEF2B MEF2C MEF2D MEI4 MEIS1 MEIS3 METTL24 MFAP3L MFAP4 MFGE8 MGP MGST3 MICAL1 MICAL2 MICAL3 MICOS10 MICOS13 MICU3 MIF MINDY2 MINDY4 MIPOL1 MKLN1 MKX MLF2 MLNR MMP11 MMP16 MN1 MOB2 MOB3C MOCS1 MOCS2 MOSPD3 MPDZ MPG MPP2 MPP7 MPPED2 MPRIP MRAP2 MRFAP1 MRGPRF MRPL28 MRPL40 MRPL49 MRPL51 MRPL53 MRPS24 MRPS28 MRPS6 MSC MSRB3 MT1A MT1E MT1F MT1M MT1X MT2A MTCL2 MTHFD1L MTHFD2 MTMR11 MTMR2 MTMR7 MTUS1 MTUS2 MUSTN1 MXI1 MXRA7 MYADM MYEF2 MYG1 MYH10 MYH11 MYH9 MYL12A MYL6 MYL9 MYLK MYO18B MYO1B MYO1C MYO1D MYO1E MYO3A MYO9A MYOCD MYOM1 MYOM2 MYOZ1 MYOZ2 NAB1 NACAD NADK2 NALCN NALF1 NAP1L2 NAP1L3 NAP1L5 NAV2 NAXE NBEA NBEAL1 NBL1 NCALD NCAM1 NCKAP1 NCKIPSD NCS1 NDE1 NDFIP1 NDN NDRG2 NDUFA1 NDUFA11 NDUFA6 NDUFAF3 NDUFB10 NDUFB11 NDUFB2 NDUFB7 NDUFS5 NECAB2 NEDD8 NEGR1 NENF NEO1 NES NET1 NEURL1B NEXMIF NEXN NFASC NFATC4 NFIA NFIB NGF NGFR NGRN NHP2 NHS NIBAN1 NID1 NID2 NKAPL NKD1 NLGN1 NLGN2 NLRP9 NME1 NME2 NME4 NNMT NODAL NOL4 NOTCH2 NOTCH3 NOVA1 NOX4 NOX5 NPAS3 NPAS4 NPB NPNT NPTN NPTXR NPY1R NR2F2 NR4A1 NRARP NRG2 NRGN NRIP2 NT5DC2 NT5DC3 NTF3 NTN1 NTN4 NTRK2 NTRK3 NUAK1 NUCKS1 NUDT11 NUDT4 NXN NXPH3 OAZ1 OAZ2 OBSL1 OCA2 OLAH OLFML1 ONECUT2 OPN4 OR10G3 OR2V1 OR51E1 OR8D1 OSBPL1A OSBPL5 OSBPL9 OSR1 OST4 OTOGL OVCA2 OXR1 P2RY14 P3H3 PABIR1 PABPC5 PABPN1L PADI3 PAK3 PALLD PALM2AKAP2 PARD3 PARD3B PARK7 PARM1 PARVA PAWR PBX1 PBXIP1 PCDH11X PCDH18 PCDH7 PCDHA10 PCDHA13 PCDHA5 PCDHA7 PCDHB14 PCDHB15 PCDHGA11 PCDHGA12 PCDHGA3 PCDHGA7 PCGF5 PCK1 PCOLCE PCP4L1 PCSK1 PCSK5 PCYOX1 PDE1A PDE1B PDE1C PDE3A PDE4C PDE4DIP PDE5A PDE8B PDGFA PDGFRB PDK2 PDK3 PDK4 PDLIM2 PDLIM3 PDLIM5 PDLIM7 PDZD11 PDZD4 PDZRN3 PDZRN4 PEA15 PEAR1 PEG3 PELI2 PELO PER3 PEX5L PFN1 PFN2 PGAM4 PGF PGM2 PGM5 PGR PHF19 PHF21B PHLDA1 PHLDA2 PHLDB2 PHLPP2 PHYHIP PHYHIPL PI15 PIGT PITPNB PIWIL2 PJA2 PKD1 PKD2 PKDCC PKIG PKNOX2 PLA2G5 PLA2R1 PLAC9 PLCB1 PLCB4 PLCE1 PLCL1 PLD5 PLEKHA4 PLEKHG2 PLEKHG3 PLEKHH2 PLEKHH3 PLEKHO1 PLN PLOD1 PLOD2 PLP2 PLPP1 PLPP7 PLPPR4 PLS3 PLSCR4 PLXDC1 PLXNA4 PM20D2 PMEPA1 PNISR PNMA1 PNPLA1 PODXL2 POGLUT3 POLD2 POLE3 POLR2G POLR2I POLR2K POLR2M POP7 POPDC1 PPDPF PPFIA2 PPFIA4 PPIC PPM1L PPP1CB PPP1R12A PPP1R12B PPP1R14A PPP1R3C PPP1R3G PPP2R1A PPP2R2B PPP2R3A PRDM16 PRDM6 PRDX2 PRELID2 PRELP PREX2 PRIMA1 PRKAA2 PRKAB2 PRKACB PRKD1 PRKG1 PRKN PROCR PRPH PRR16 PRRT1 PRRX1 PRRX2 PRSS23 PRSS35 PRUNE2 PSIP1 PSMB6 PSRC1 PTBP2 PTCH1 PTCHD1 PTEN PTGER3 PTGES3L PTGIR PTGIS PTH1R PTK2 PTMA PTMS PTN PTP4A3 PTPRD PTPRG PTPRS PURG PXDN PYCR2 PYGM PYURF QRFP R3HCC1 RAB15 RAB21 RAB23 RAB30 RAB34 RAB9B RABAC1 RABGAP1 RAD51D RADIL RAF1 RALGAPA1 RAMP1 RAN RANBP3L RARB RASAL2 RASD2 RASGEF1B RASGRP2 RASL11A RASL12 RASSF3 RBFA RBFOX2 RBFOX3 RBM20 RBM24 RBMS3 RBPMS RBPMS2 RCAN2 RCL1 RDH5 REEP1 REEP2 REM1 RERG RERGL RFTN2 RGN RGS11 RGS16 RGS4 RGS5 RGS6 RGS7BP RHBDF1 RHOB RHOC RIMKLB RIMS3 RNASEH2C RND2 RND3 RNF112 RNF122 RNF150 RNF152 RNF17 RNF180 RNF24 ROBO1 ROCK1 ROCK2 ROMO1 ROPN1 ROR1 RORA RPE65 RPL10 RPL10A RPL11 RPL15 RPL17 RPL18A RPL19 RPL21 RPL22 RPL24 RPL26 RPL27 RPL29 RPL3 RPL30 RPL32 RPL34 RPL35 RPL35A RPL36 RPL36A RPL36AL RPL38 RPL39 RPL39L RPL41 RPL6 RPL7 RPL7A RPL8 RPL9 RPLP0 RPLP1 RPLP2 RPS10 RPS12 RPS13 RPS14 RPS15 RPS15A RPS18 RPS23 RPS26 RPS27 RPS27A RPS3A RPS5 RPS6KA6 RPS7 RPS8 RRAD RRAGA RRAS RRS1 RTL3 RTL8A RTL8B RTL8C RTN1 RTN2 RTN4RL2 RUNX1T1 RUSC1 RUSC2 RWDD3 RYR2 RYR3 S1PR3 SACK1D SACS SAMD4A SAMD5 SBDS SBSPON SCARA3 SCARF2 SCMH1 SCN3A SCN4B SCUBE1 SCUBE3 SDC2 SDK1 SEC23A SEC61G SELENOH SELENOK SELENOM SELENOW SEM1 SEMA3D SEMA4C SEMA5A SEMA5B SEMA6D SENP6 SEPTIN4 SEPTIN7 SEPTIN8 SERF2 SERPING1 SERPINH1 SERPINI1 SESN3 SESTD1 SETBP1 SGCA SGCB SGCD SGCE SGIP1 SGSM1 SH3BGR SH3BGRL SH3RF3 SHC4 SHF SHISA4 SHISA7 SIM2 SIVA1 SKP1 SLC12A4 SLC16A7 SLC16A9 SLC20A2 SLC22A17 SLC25A1 SLC25A12 SLC25A27 SLC25A4 SLC25A5 SLC25A6 SLC26A4 SLC29A1 SLC2A4 SLC38A1 SLC38A11 SLC38A2 SLC39A14 SLC40A1 SLC44A2 SLC51B SLC6A1 SLC6A16 SLC6A7 SLC6A8 SLC6A9 SLC7A2 SLC8A1 SLC8A2 SLC9D1 SLCO1C1 SLCO5A1 SLFNL1 SLIT2 SLIT3 SLMAP SMAD9 SMARCA1 SMARCD3 SMARCE1 SMIM10 SMIM11 SMIM12 SMIM26 SMIM29 SMOC2 SMTN SNAPC2 SNCAIP SNCG SNPH SNRPN SNTA1 SNURF SNX31 SOBP SOD3 SORBS1 SORBS2 SORBS3 SORT1 SOST SOX13 SOX5 SOX6 SPARC SPARCL1 SPATC1L SPCS1 SPECC1 SPEG SPP2 SPRN SPRY1 SPTB SRF SRL SRP14 SRSF12 SRSF5 SSB SSBP2 SSBP3 SSPN SSTR2 ST6GAL2 STAC2 STAMBPL1 STARD9 STK38L STMN4 STON1 STON1-GTF2A1L STUM STX16 STXBP4 SUGCT SULF1 SUMO2 SUN1 SUN2 SUSD5 SV2A SVIL SYDE1 SYNC SYNE1 SYNE2 SYNJ2 SYNM SYNPO SYNPO2 SYPL2 SYT11 SYT2 SYTL2 TACC1 TACC2 TAF5L TAGLN TANC1 TASP1 TBATA TBC1D1 TBCB TBX18 TBX2 TBX3 TBX4 TBX5 TBXA2R TCEAL1 TCEAL2 TCEAL3 TCEAL4 TCEAL7 TCEAL8 TCF21 TCF7L1 TCF7L2 TEAD3 TENM4 TENT5A TENT5B TESC TGFB1I1 TGFB3 TGM2 THAP1 THAP11 THBS1 THBS2 THPO THRB THSD4 THSD7B THY1 TIAM2 TICAM2 TIMP1 TIMP2 TIMP3 TIMP4 TINAGL1 TIPE3 TJP1 TLCD4 TLCD5 TLE1 TLN1 TLN2 TMCC2 TMEM106C TMEM109 TMEM131L TMEM14A TMEM14B TMEM200B TMEM237 TMEM25 TMEM256 TMEM35B TMEM38B TMEM47 TMEM59L TMEM74B TMEM80 TMOD1 TMSB15A TMSB4X TNC TNFRSF11B TNFSF12 TNNT2 TNRC6A TNRC6C TNS1 TNS2 TOB1 TOMM7 TP53I11 TPI1 TPM1 TPM2 TPM4 TPPP3 TRABD2B TRAF5 TRAPPC1 TRH TRIO TRMT112 TRPC1 TRPC3 TRPC4 TRPC6 TSC22D1 TSPAN2 TSPYL5 TSR3 TTC28 TTLL11 TTLL7 TUBA1A TUBA1B TUBB TUBB2A TUBB6 TWF2 TWSG1 TXNDC16 TYRP1 UACA UBA2 UBA52 UBC UBL5 UBR3 UBR4 UMOD UNC119 UNC13C UNC45B UNC5C UQCR10 UQCR11 UQCRB UQCRQ USH1G USP2 USP53 VAMP2 VASN VASP VAT1L VCL VGLL3 VIM VIPR2 VPS72 VSTM4 WBP1 WDR1 WDR17 WDR83OS WEE1 WEE2 WFDC1 WIPF3 WNK2 WNK3 WNT6 WRNIP1 WSCD2 WTIP XIRP1 XYLT1 YAP1 YBX3 YIF1A YPEL2 YWHAH ZAR1L ZBED6 ZBTB10 ZBTB16 ZBTB20 ZBTB38 ZBTB7C ZCCHC12 ZCCHC24 ZDHHC15 ZEB1 ZFAND5 ZFHX3 ZFPM2 ZFYVE21 ZFYVE9 ZNF10 ZNF34 ZNF358 ZNF362 ZNF385D ZNF471 ZNF483 ZNF503 ZNF511 ZNF532 ZNF580 ZNF618 ZNF670 ZNF70 ZNF700 ZNF703 ZNF704 ZYX
Column: media-9.xlsx-Smooth_muscle_cell_up-feature

Genes (748): ABCA7 ACCSL ACRBP ACTA2 ACTB ACTG1 ADAMTS18 ADGRG3 ADGRG7 ADRB3 AFM AGTPBP1 AHSG AHSP AJUBA AK5 ALAS2 ALDH1A2 ALDOA ALPK2 AMPD3 ANAPC11 ANHX ANK1 ANKRD55 ANP32B AP3B2 APOBEC3B APOBEC3D AQP10 ARG1 ARHGAP36 ASB5 ASTN1 ATG2A ATP11B ATP2A3 ATP5F1E ATP5MF ATP5MK ATP6V1G1 AVPR1A BBLN BCL2L10 BEST3 BIRC5 BOLA2-SMG1P6 BOLA2B BPI BST1 BTF3 C11orf87 C12orf57 C19orf53 C19orf67 C19orf84 C1orf54 C22orf31 C2orf78 CABP2 CABP5 CACNA1A CACNA1E CACNG2 CADPS CALCA CALM2 CAMK2B CAMKK2 CAPN5 CAPNS2 CAVIN3 CBFA2T3 CBLN2 CCDC27 CCDC63 CCER1 CCKBR CCL22 CCNG2 CCPG1 CCR4 CD177 CD1A CD1C CDA CDC20 CDH18 CDH2 CDH9 CDK15 CDK5R2 CDKN2D CEACAM3 CEACAM8 CENPS CFC1B CFL1 CHCHD2 CHGA CHRNA2 CHRNB3 CHST8 CKLF CKS1B CLCA1 CLEC1B CLEC2A CLEC4C CLEC4D CLEC9A CLNK CLPSL2 CLRN1 CLTB CLVS2 CMTM5 CNPY1 CNR2 CNTN5 COA8 COL22A1 COL24A1 COL2A1 COMMD6 COPS6 COPS9 COPZ2 COX14 COX4I2 COX5B COX6A1 COX6B1 COX7A1 COX7C COX8A COXFA4 COXFA4L2 CPA3 CR1 CRYBA4 CRYGA CSF3R CST7 CT55 CUX2 CXCR1 CXCR2 CYLC2 CYP19A1 CYP1A2 CYP24A1 CYP2C19 CYP4F3 DACT2 DAZ1 DDC DDN DEFA3 DEFB110 DEFB121 DEFB132 DENND3 DES DGKB DHRS7C DLGAP2 DNASE1L3 DPP10 DSC3 DUX4 DYNLRB1 DYSF EEF1A1 EEF1B2 EEF1D EIF1B EIF3F EIF3K EIF4E3 EIF5A ELANE ELAVL2 ELOB ELOVL4 ENTHD1 EPB42 EPHB1 EPYC ERCC1 EXTL3 F5 FAM135B FAM53C FAU FBXL13 FCAR FCGR3B FECH FEN1 FFAR2 FGD3 FKBP11 FKBP1A FLT3 FOXE1 FSHR FTH1 FTL GABARAP GABRB1 GALNT14 GALR3 GAP43 GAPDH GAPT GATA1 GCA GCSAML GCSH GFI1B GHSR GINS2 GJB4 GK GLOD5 GLT1D1 GLYAT GLYATL1 GNAO1 GNG11 GNG4 GNG5 GOLGA6D GP1BA GP2 GP5 GP9 GPA33 GPR15 GPR15LG GPR33 GPR62 GRIA2 GRK4 GRP GSG1L GSTP1 GUK1 GYPA GYPB H1-1 H1-2 H1-5 H2AC13 H2AC14 H2AC16 H2AC8 H2BC11 H2BC13 H2BC14 H2BW2 H3-3A H3C10 H3C12 H3C2 H3C3 H4C3 HBA1 HBA2 HBB HBD HBM HBQ1 HDC HEMGN HEPACAM2 HES4 HIGD1A HIGD2A HNRNPA1 HNRNPA1L3 HPGDS HPSE2 HS6ST3 HSPE1 IDO2 IFITM1 IFITM3 IGFN1 IL18RAP IL1R2 IL1RAP IL22RA2 IL23R IL32 IL33R INKA1 INPP5A ITGA2B JAML KCNB2 KCNH7 KCNK10 KCNK2 KCNU1 KEL KIAA0513 KIF1A KIRREL3 KIT KLF1 KLRC3 KLRK1 KREMEN1 KRT1 KRT14 KRT15 KRT17 KRT32 KRT33A KRT5 KRTAP10-4 KRTAP3-2 KRTAP5-11 L1CAM LAMP5 LBR LCT LDHA LDHB LDHC LGALS1 LGALS12 LGALS7 LILRA4 LILRB3 LITAF LRFN2 LRRTM3 LSM3 LTF LUM LY6G6F-LY6G6D LYPD4 MAGEA4 MAGEB10 MAPK14 MDFIC2 MDGA2 MED12L MEGF10 MFAP3L MFSD2B MGAM MGAM2 MIB1 MICOS10 MIF MMD2 MMP1 MMP25 MMP26 MMP3 MMP8 MMP9 MNDA MOCS2 MOGAT2 MORC1 MPIG6B MPL MRPL41 MS4A12 MS4A2 MS4A3 MSRB1 MT-CO1 MT-CO2 MT-ND4L MT2A MTF1 MTMR7 MUC17 MUC22 MUC5AC MXD1 MYBL2 MYH11 MYL4 MYPN MYT1L NDUFA11 NDUFA12 NDUFAF8 NDUFB11 NDUFS5 NEDD8 NET1 NFE2 NIBAN3 NKX6-3 NLRP12 NME1 NME2 NOL4 NOP10 NPHS1 NQO2 NRSN1 NRXN1 NSG2 NSUN7 NT5M NTNG2 NTRK1 NTSR2 NUDT11 NXPH1 OAZ1 OGDHL OLFM3 OLFM4 OPN5 OPRD1 OPRPN OR1J1 OR2AT4 OR2B6 OR2L5 OR2M3 OR5BS1 OR5V1 OR8B8 OSBP2 OST4 OTOP2 P2RX1 P2RX3 P2RY14 PACSIN1 PADI2 PADI4 PAGE1 PALB2 PAX3 PAX7 PCBP3 PCDH8 PCP2 PDF PEBP1 PF4 PFKFB2 PFN1 PHLDA2 PNMT POLR2I POLR2L POMP POU1F1 PPBP PPDPF PPIA PPP1R3A PRAMEF14 PRELID1 PRG3 PRKCB PROK2 PROP1 PRR23E PRR4 PRRT4 PSG2 PSG5 PSG6 PSMA6 PSMD8 PSMD9 PTCRA PTEN PTGS1 PTMA PTMS PTPRCAP PTPRN PTPRZ1 PTRHD1 PTTG1 PTX3 RAB44 RALYL RASAL1 RASGEF1C RBFA RBFOX1 RBM3 RBM38 RDH8 RFX6 RGS13 RGS18 RGS6 RGS7 RHAG RHCE RHEX RHOA RIMS2 RIPOR2 RNASEH2C RNF151 RNF7 ROMO1 RPGRIP1 RPL10 RPL10A RPL11 RPL12 RPL13 RPL13A RPL14 RPL15 RPL17 RPL18 RPL18A RPL19 RPL21 RPL22 RPL22L1 RPL23A RPL24 RPL26 RPL27 RPL28 RPL29 RPL3 RPL30 RPL32 RPL34 RPL35 RPL35A RPL36 RPL36A RPL36AL RPL37 RPL38 RPL39 RPL3L RPL4 RPL41 RPL6 RPL7 RPL7A RPL8 RPL9 RPLP0 RPLP1 RPLP2 RPS10 RPS11 RPS12 RPS13 RPS14 RPS15 RPS15A RPS16 RPS18 RPS19 RPS2 RPS20 RPS21 RPS23 RPS24 RPS25 RPS26 RPS27 RPS27A RPS28 RPS3 RPS3A RPS4X RPS5 RPS6 RPS7 RPS8 RPS9 RRM2 RRS1 RYBP S100A10 S100A11 S100A12 S100A13 S100A16 S100A2 S100A6 S100A7 S100A8 S100A9 SALL3 SAMSN1 SCGN SDR9C7 SEL1L2 SELENOH SELENOM SELL SERF2 SERPINB1 SERPINB10 SERPINE2 SET SH3BGRL3 SIGLEC6 SIM2 SLC10A2 SLC12A3 SLC13A1 SLC17A2 SLC17A4 SLC18A2 SLC25A3 SLC25A5 SLC26A8 SLC28A1 SLC2A3 SLC2A7 SLC35D3 SLC4A1 SLC6A17 SLC6A18 SLC8A3 SLCO5A1 SLFN14 SLIRP SMAP2 SMIM26 SMIM33 SMOX SNAP91 SNTG1 SORCS3 SORL1 SPAG5 SPARC SPATA16 SPDYC SPINK4 SPOCK3 SPTA1 SPTB SRRM3 SRRM4 STAG3 STMN1 STUM STXBP5L SUB1 SVOP SYT14 SYT4 TAF9 TAS2R8 TCERG1L TCHHL1 TCOF1 TDRD9 TESC TEX15 TEX35 TFR2 TGFBR1 TGM3 THSD7B THY1 TIMP1 TLR10 TMA7 TMCC3 TMEM132D TMEM132E TMEM141 TMEM14B TMEM154 TMEM256 TMEM40 TMPRSS11F TMSB10 TMSB15A TMSB4X TNFRSF1B TNNT2 TOMM5 TOMM7 TOR1B TPM2 TPSAB1 TPSB2 TPSG1 TPT1 TREX2 TRIM10 TRIM40 TRIM58 TRMT112 TRPM6 TSPAN2 TSPAN33 TSTD1 TUBA1B TUBAL3 TUBB TUBB1 TUBB3 TXN TXNDC17 UBA52 UBE2C UBL5 UFC1 UNC80 UQCR10 UQCR11 UQCRB UQCRQ VIM VNN1 VNN2 VPS28 VSTM1 VSTM2A VSX2 VWC2 WDFY4 WSCD2 XAGE1B XIRP2 XK ZCRB1 ZDHHC19 ZDHHC22 ZIC1 ZIC4 ZNF695 ZNRD2 ZSCAN5B
Column: media-9.xlsx-others_up-feature

Paper: PMC7924267 (part 11 of 11)
